Paper: PMC10806268 (part 51 of 167)
Source: Rummagene, which extracts columns of genes from supplementary tables. Genes are given as human symbols even where the study used another organism, and not in the table's order.

Column: mmc5.xlsx-h_all_v2022_1_Hs_symbols-Unnamed_138
Genes (1380): A4GNT, AAK1, ABAT, ABCA1, ABCA5, ABCA6, ABCB7, ABCC1, ABCC8, ABCD1, ABCD3, ABHD3, ABHD6, ABITRAM, ABL1, ABL2, ACAD8, ACADL, ACE2, ACLY, ACP7, ACSM2A, ACTN2, ADAMTSL3, ADCY1, ADCY4, ADCY5, ADD3, ADGRE2, ADM, ADORA3, ADPRH, ADRA1A, AFM, AGO2, AGT, AHR, AIRE, AK7, AK8, AK9, AKAP12, AKIRIN2, AKR1C2, AKT1, AKT2, ALDH1A2, ALG10B, ALMS1, ALOX12, ALOX5AP, ALPL, AMBRA1, ANKRD39, ANXA1, ANXA2, ANXA5, AP3S1, APBA1, APBB2, APIP, APOBEC1, APOBEC3D, APOE, APP, APTX, AQP5, AQP9, AR, ARC, ARCN1, ARF4, ARFIP1, ARG2, ARHGAP4, ARHGAP5, ARHGEF10, ARHGEF12, ARHGEF15, ARHGEF18, ARHGEF2, ARID5B, ARIH1, ARMS2, ARSH, ASPSCR1, ATAD5, ATF3, ATG2A, ATM, ATN1, ATOH1, ATP13A2, ATP1A2, ATP1A3, ATP2A1, ATP5F1B, ATP6AP1, ATP6V0D2, ATP6V1A, ATRX, AUH, AVPR1B, AVPR2, AWAT2, AXL, AZIN1, B2M, B3GALNT2, B3GAT1, BAG5, BAG6, BAIAP3, BANK1, BAX, BBS4, BCAR1, BCL2L12, BCL3, BCORL1, BDNF, BIN1, BIRC3, BMP1, BMP7, BMP8B, BOD1L1, BOK, BPIFA2, BRD2, BRD7, BRIX1, BTG2, BTNL9, C1D, C1GALT1, C1QBP, C1orf146, C2CD3, C9, CACNA1C, CACNA1H, CACNB2, CACTIN, CACYBP, CALCB, CALHM3, CALM1, CALML6, CALY, CAMK1D, CAMK2G, CAMP, CAMSAP2, CAMSAP3, CAND1, CAPG, CAPN1, CAPN14, CARD9, CASQ2, CAV1, CAV2, CAVIN3, CBLB, CCAR1, CCDC88B, CCL11, CCL19, CCL2, CCL21, CCL28, CCN3, CCN4, CCNB2, CCNE1, CCNG1, CCR5, CD109, CD177, CD247, CD302, CD320, CD36, CD3E, CD55, CD58, CD70, CD99L2, CDC14C, CDC37, CDC50A, CDC50B, CDH22, CDHR3, CDK1, CDK11B, CDK20, CDKL5, CDKN2AIP, CEBPB, CELSR1, CEMIP, CENATAC, CENPH, CENPM, CENPQ, CEP290, CER1, CFAP54, CFAP58, CFAP61, CFC1B, CHD7, CHFR, CHMP1B, CHMP4C, CHMP6, CHP1, CHRDL1, CHRNA4, CHRNA6, CHRNA7, CHST11, CITED1, CKS1B, CLCN7, CLIC5, CLN3, CLN8, CLTB, CLTC, CLU, CMTR2, CNGB1, CNKSR3, CNOT12, CNOT6L, CNOT8, CNOT9, CNR2, CNTFR, CNTN2, COG7, COL10A1, COL2A1, COL5A2, COLEC12, COPE, COPG2, CORO1A, COX19, COX4I2, COX7B2, CPE, CPEB2, CPN1, CPT1A, CREBL2, CRIPTO, CRISP1, CRKL, CRY2, CRYGB, CSF1R, CSHL1, CT45A8, CTDSP1, CTHRC1, CTNNA2, CTNNB1, CTSH, CTSK, CTSV, CTSZ, CUL4B, CX3CR1, CXCL10, CXCR2, CYFIP1, CYP11B1, CYP1A1, CYP1A2, CYP27A1, CYP2A7, CYP4F22, CYP4F3, CYRIA, CYTH2, DAB2, DAB2IP, DACT1, DAGLA, DBN1, DBNL, DCC, DCPH1, DCUN1D1, DDB1, DDIT3, DDT, DDX1, DDX21, DDX5, DEFB114, DERL2, DESI1, DGKA, DHRS3, DHRS7B, DHX15, DHX9, DICER1, DIPK2A, DIXDC1, DKC1, DLG1, DLGAP4, DMAP1, DMPK, DMRT1, DNAH5, DNAJA1, DNAJB1, DNAJB12, DNAJC5, DND1, DNM2, DNM3, DOCK7, DPM2, DPYSL3, DRAXIN, DRC10, DRD2, DSTN, DTWD2, DTX3L, DTYMK, DUSP16, DUSP19, DUSP5, DVL3, DYNC1LI1, DYRK2, DYSF, DZIP1, ECE1, ECHDC2, ECM1, EDA2R, EDN1, EEF1G, EFEMP2, EFHC2, EFNA3, EFNA5, EFNB3, EHD4, EHF, EID2B, EIF2AK3, EIF2S1, EIF3D, EIF4H, ELAVL4, ELK1, ELOC, ELOVL5, EMC1, EML6, ENO2, EOMES, EP300, EPHA2, EPHA7, EPHA8, EPHB2, EPHB3, EPO, EPS8L1, ERAP1, ERBIN, ERCC1, ERCC3, EREG, ERLIN2, ERMP1, ESCO1, ESCO2, ESPN, ESRP1, EXOSC2, EXOSC3, EXTL1, EZR, F11R, FAM107A, FAM13B, FANCD2, FBL, FBLN2, FBXL22, FBXO17, FBXO31, FBXO38, FBXO39, FBXW9, FDFT1, FERMT1, FEZF2, FGB, FGF10, FGF11, FGF13, FGF2, FGF21, FGF8, FGF9, FGG, FGR, FHIT, FHOD3, FKBP4, FKTN, FMR1, FOS, FOSL1, FOXA1, FOXC1, FOXC2, FOXN3, FPR2, FSCN1, FUZ, FXN, FYN, FZD1, FZD6, FZD9, GAA, GABARAP, GALNT11, GAR1, GAS6, GATA1, GATA3, GATA4, GBA2, GBP1, GBP6, GDF11, GDF2, GDPD1, GEMIN5, GFER, GHRL, GHSR, GINS3, GLI1, GLI3, GLIPR2, GLMN, GLUL, GNA12, GNAI2, GNAO1, GNAT2, GNB2, GNB3, GNPAT, GOLGA3, GOSR2, GPBAR1, GPC2, GPC3, GPER1, GPLD1, GPR18, GPR183, GPR39, GPRC5D, GPS2, GPX1, GRB10, GRB2, GREB1L, GRIA1, GRIK2, GRIN1, GRIN2D, GRIN3A, GRIP1, GSDMD, GSK3A, GSK3B, GSTO1, GSTZ1, GTF2E2, GTF2F2, GTF2H2, GYG2, GZMA, H1-2, H1-4, H1-5, H2AC14, H2AC18, H2AC4, H2BC17, H2BC21, H3C2, H3C6, H4C1, H4C2, H4C3, H4C4, H4C5, HACD3, HAMP, HBG2, HCK, HDAC11, HDAC2, HDAC3, HDAC9, HEY1, HIP1R, HLA-B, HLA-DPB1, HLA-DQB1, HLA-DRB4, HLA-G, HMGA2, HMGB1, HNF4A, HNRNPA1, HNRNPU, HOXA3, HOXC11, HOXD3, HPN, HPX, HRAS, HRG, HS6ST1, HS6ST3, HSD17B10, HSD17B4, HSP90AA1, HSP90AB1, HSPA1B, HSPA8, HSPB1, HTR1B, HTR2A, HTR2B, HTR3D, HTRA2, HUWE1, HVCN1, IAPP, ID1, ID3, IFNA2, IFNA7, IFNB1, IFNK, IFT140, IFT22, IFT46, IFT80, IFT88, IGF1, IGF2, IK, IL12B, IL13, IL15, IL17F, IL17RC, IL18R1, IL1A, IL1RAPL2, IL23R, IL2RA, IL33R, IL6, IMP3, INHBB, INO80D, INSR, IQGAP3, IQUB, IRF7, IRF8, ISG20, ISL1, ITGA1, ITGA11, ITGA4, ITGA7, ITGA8, ITGB1, ITIH6, ITPR1, ITPR2, ITPR3, ITSN1, IVL, JAK2, JAML, KANK1, KATNBL1, KAZN, KCNA1, KCNA6, KCNC3, KCND2, KCND3, KCNE2, KCNJ2, KCNK13, KCNK5, KCP, KCTD13, KCTD6, KDM1A, KDM4A, KDM4C, KIF12, KIF15, KIF1C, KIF21B, KIF25, KIF2A, KITLG, KLF12, KLRK1, KMT2E, KMT5B, KNL1, KRAS, KRT18, KRT2, KRT84, KRTAP5-3, KRTAP5-4, L3MBTL1, LAG3, LAMP1, LAMTOR1, LAPTM4B, LAPTM5, LCE2C, LEF1, LEMD2, LGALS9, LGMN, LIPH, LIPT1, LMAN1, LMNA, LMOD3, LOC102724971, LOXL2, LPAR3, LRP1, LRP6, LRRC8A, LRRC8C, LRRK2, LRRTM2, LST1, LTA, LY6E, LY96, LYG1, LYN, LYRM1, LZTS3, MAD2L1BP, MAFB, MAG, MALRD1, MAP1LC3B, MAP2, MAP2K1, MAP2K2, MAP3K1, MAP3K7, MAPK11, MAPK14, MAPK8, MAPKAPK5, MAPRE3, MARK1, MAS1, MAVS, MBIP, MBOAT1, MC3R, MCL1, MCM2, MCMBP, MCTP2, MCUB, MDC1, MDH2, MED1, MED12, MED13, MEGF9, MEP1B, MFNG, MGAT4D, MGMT, MGRN1, MKKS, MLC1, MLXIPL, MMD2, MME, MMP14, MMP2, MOCS3, MOV10L1, MPC1L, MPZL2, MRPL17, MRPL24, MSTO1, MT1E, MTMR10, MTMR14, MTMR2, MTMR9, MTOR, MUL1, MUTYH, MYADM, MYD88, MYH14, MYO10, MYO1C, MYO3B, MYRIP, N4BP1, NAA10, NACC2, NALCN, NANOS2, NARS1, NCBP2, NCKAP1L, NCOA2, NCOR1, NCOR2, NCSTN, NDRG2, NDUFA11, NDUFA5, NDUFB7, NDUFC2, NDUFS1, NDUFS5, NEB, NECTIN2, NEK10, NEK11, NEK8, NELFE, NELL1, NEMP1, NENF, NEUROG1, NF2, NFATC1, NFATC4, NFKB1, NFKBIZ, NHERF1, NIP7, NIPSNAP2, NKIRAS1, NKX1-1, NKX2-2, NKX2-5, NLRC3, NLRC4, NLRP12, NLRP3, NLRP9, NME7, NMNAT2, NMT1, NMT2, NOCT, NOD2, NODAL, NOTCH1, NOX5, NPAS4, NPHP4, NPHS1, NPL, NPNT, NPPA, NPPB, NPPC, NR1H2, NR2E1, NR2F6, NR3C1, NR4A1, NR4A3, NRP2, NRXN3, NSG1, NTSR1, NUP107, NUP188, NUP42, NUP43, ODF2, OGFOD3, OGT, OIT3, OPN3, OPRM1, OR10G8, OR10H4, OR1N2, OR4K14, OR4S1, OR51A7, OR5H1, OR6B2, OR6C74, ORMDL3, OSR1, OTUB1, OXA1L, P2RX2, P2RX3, P4HB, PABIR1, PABIR2, PAFAH1B1, PAK5, PALM3, PAPSS2, PAQR3, PARD3B, PARD6A, PARK7, PARL, PARN, PARP11, PARP6, PASK, PAX2, PAX5, PAX8, PCCA, PCLO, PCSK1, PCSK9, PDGFC, PDHA2, PDLIM7, PDZD11, PEAR1, PELO, PEX11A, PF4, PFKM, PGK1, PHB1, PHKG1, PHLDA3, PHYKPL, PI4KB, PIF1, PIGL, PIGS, PIK3CA, PIK3CG, PIK3R1, PIK3R6, PIM1, PIP4K2B, PIP5K1A, PIRT, PITHD1, PITX2, PIWIL2, PIWIL3, PKD1, PKHD1, PLA2G4A, PLA2G4E, PLA2G6, PLAU, PLCB1, PLCG2, PLEKHA3, PLEKHA8, PLEKHG1, PLET1, PLK3, PLN, PLP1, PLS3, PLXNA2, PLXND1, PMAIP1, PML, PNKD, PNPLA4, PNPT1, PODXL, POGZ, POLG, POLR2K, POLR3H, PON3, POPDC1, PPARA, PPARD, PPIE, PPP1R15A, PPP1R35, PPP1R3E, PPP1R3G, PPP3CB, PPP3R1, PRDM4, PRDM9, PRDX2, PRICKLE1, PRICKLE2, PRKAA1, PRKAB2, PRKACB, PRKAG2, PRKCG, PRKCI, PRKD2, PRKDC, PRKG2, PRKN, PRL, PRNP, PROX1, PRPF40B, PSAP, PSEN1, PSG6, PSMA3, PSMA6, PSMB11, PSMB2, PSMC2, PSMC3, PSMC4, PSMC6, PSMD12, PSMD9, PSMF1, PSMG1, PTEN, PTGER2, PTGIS, PTGS2, PTK2, PTK6, PTPA, PTPN6, PTPN7, PTPRO, PXMP2, PXN, PYDC1, PYGO1, PYGO2, PYHIN1, QDPR, RAB1A, RAB21, RAB34, RAB3A, RAB40AL, RAB40C, RAB43, RAB8A, RABGEF1, RAC1, RAE1, RALB, RAP1B, RARRES1, RASGRF2, RASGRP3, RASIP1, RASSF7, RB1, RC3H1, RC3H2, RDH8, RDX, REC8, REG3A, RELA, RELN, RET, RFC5, RFWD3, RFX3, RGL1, RGPD6, RGS1, RGS3, RHO, RHOA, RHOC, RHOQ, RIOK2, RIPK2, RIT2, RMI1, RMI2, RND2, RNF166, RNF183, RNF207, RNF24, RNF38, RNMT, RNPS1, ROBO2, RPH3AL, RPL23, RPLP1, RPLP2, RPS20, RPS26, RPS3, RRAS, RRAS2, RRM2, RRS1, RSPH6A, RSPO1, RTF2, RTKN, RTN4, RTTN, RUNX1T1, RUVBL1, RXFP1, RYBP, S100A16, S100A9, SAP18, SAP30L, SAV1, SC5D, SCIN, SCN10A, SCN3B, SCNN1B, SCYL3, SDHC, SDHD, SDK2, SDSL, SEC11A, SEC22B, SEH1L, SELENON, SELENOT, SEMA3G, SEMA5A, SEMG2, SEPTIN12, SEPTIN9, SERINC1, SERPINA1, SETBP1, SETMAR, SEZ6, SFRP1, SFRP2, SFRP4, SFTPB, SGPL1, SH2B2, SH3RF1, SH3TC2, SHANK3, SHISA5, SHLD1, SHMT1, SHROOM3, SIGLEC16, SIK1, SIPA1L3, SIRT1, SIRT7, SKP2, SLC10A5, SLC12A4, SLC16A10, SLC17A7, SLC1A2, SLC1A5, SLC22A12, SLC25A11, SLC25A12, SLC25A3, SLC25A31, SLC25A33, SLC25A5, SLC26A1, SLC26A6, SLC29A4, SLC2A13, SLC30A1, SLC30A8, SLC31A1, SLC31A2, SLC39A14, SLC39A5, SLC39A6, SLC43A1, SLC45A3, SLC46A3, SLC4A9, SLC5A1, SLC5A3, SLC60A2, SLC6A1, SLC6A4, SLC6A8, SLC7A1, SLC8A2, SLC9A1, SLC9B2, SLIT3, SLITRK3, SLN, SLX1B, SMAD3, SMAD7, SMARCA2, SMARCB1, SMARCE1, SMC2, SMC6, SMG1, SMG6, SMURF2, SNAPIN, SNRNP200, SNRPD1, SNX33, SNX9, SOAT2, SOCS7, SOD1, SON, SORL1, SOX4, SOX6, SOX8, SP1, SP7, SPARC, SPATA46, SPC24, SPEN, SPG7, SPI1, SPINK4, SPPL3, SPRED1, SPRR3, SPTLC2, SPTSSA, SRC, SRF, SRSF1, SRSF5, SS18L2, SSNA1, SSRP1, SSTR2, STAC2, STAT5B, STC1, STEAP2, STK26, STK4, STMN1, STX10, STX1A, STX1B, STX4, STXBP3, SULT1B1, SUMO4, SWAP70, SYF2, SYK, SYNE1, SYNGAP1, SYNJ2BP, SYT1, SYT7, SYT8, TAAR2, TADA3, TAF1L, TAFAZZIN, TAL1, TANC2, TAS2R40, TBC1D20, TBC1D25, TBX3, TCF7L1, TDRP, TECTB, TENT4A, TERF2IP, TEX14, TFAP4, TFDP1, TFE3, TFRC, TGFA, TGFB2, TGFB3, TH, THEM4, THRB, TIRAP, TJP2, TLCD3B, TLR3, TLR9, TM7SF2, TMC2, TMED2, TMEM114, TMEM161A, TMEM167A, TMEM37, TMEM88, TMOD3, TMPRSS6, TMSB15B, TNFRSF10A, TNFRSF11A, TNFRSF4, TNKS, TNKS2, TNNC2, TNRC6B, TNRC6C, TOP3A, TP53, TPSAB1, TRAF1, TRAF2, TRAF3, TRAF6, TRAK1, TREM2, TREX1, TRIB3, TRIM21, TRIM25, TRIM27, TRIM28, TRIM41, TRIM71, TRIM74, TRPC4AP, TRPC5, TRPV4, TSC22D3, TSHR, TSPO, TSPO2, TTBK1, TTC7A, TTI2, TTLL11, TTYH3, TUBB1, TUBB3, TUBG1, TWSG1, U2SURP, UBA52, UBA6, UBE2J1, UBE2K, UBE2V1, UBXN2B, UBXN6, UCHL1, UCP2, UGT1A6, UHMK1, UNC13D, UPF1, UPP1, UQCRC1, USP18, USP3, USP7, UVRAG, VAMP8, VAPA, VARS2, VAV2, VBP1, VCL, VEGFA, VEGFB, VIL1, VIPR1, VMP1, VPS13A, VPS36, VPS4B, VSTM4, WAC, WDR43, WDR62, WDR81, WFIKKN1, WFS1, WNK3, WNK4, WNT1, WNT10B, WNT2, WNT4, WRN, WT1, XBP1, XIAP, XPC, XRCC6, YWHAE, ZAP70, ZBP1, ZBTB35, ZBTB48, ZBTB7A, ZBTB7B, ZC3H12A, ZC3H12D, ZEB2, ZFP42, ZFPM2, ZHX2, ZMPSTE24, ZNF410, ZNF491, ZNF641, ZNF653, ZNF664, ZNF689, ZNF92, ZP3

Column: mmc5.xlsx-h_all_v2022_1_Hs_symbols-Unnamed_139
Genes (1386): AAAS, AAR2, AARS1, AASDH, AASDHPPT, ABCA1, ABCA5, ABCC8, ABCD4, ABHD11, ABHD2, ABHD3, ABI3, ABL1, ABLIM1, ACACA, ACADL, ACD, ACLY, ACOT12, ACOX1, ACP3, ACSL3, ACSM2A, ACTR10, ACTR2, ACVR2B, ADAM17, ADAMTS16, ADAMTS2, ADAMTS7, ADCY1, ADCY4, ADCY8, ADD2, ADGRV1, ADRM1, ADSS2, AEBP1, AFF2, AFG1L, AFP, AGAP2, AGER, AGO3, AGPAT3, AHCYL1, AHSG, AICDA, AIDA, AIF1, AIFM1, AKR1C1, AKR1C3, AKT1, AKT2, ALDH1A1, ALDH1L1, ALDOB, ALG10B, ALMS1, ALOX15, ALOX5, ALPK2, AMER1, AMFR, AMOTL2, ANAPC5, ANGPT1, ANK2, ANKLE1, ANKRD17, ANXA2, AP1B1, APBA2, APCS, APOA1, APOC1, APOE, AQP1, AQP6, AREG, ARF4, ARHGAP28, ARHGAP6, ARHGEF38, ARL16, ARL3, ARMC1, ARMC9, ARNT, ARPC5L, ARPIN, ARTN, ASCL1, ASIP, ATAD5, ATF4, ATF5, ATG2A, ATL2, ATP1B1, ATP2B4, ATP2C2, ATP5PB, ATP6V0D1, ATP6V0E2, ATP6V1B1, ATP8B4, ATRX, AURKB, AUTS2, B2M, B3GLCT, BACE1, BAG4, BAK1, BAX, BBS1, BBS4, BCAR1, BCAT1, BCL6, BID, BLNK, BMP2, BMP7, BMPR1A, BNIP3, BOC, BOD1, BOK, BPGM, BPNT2, BPTF, BRCA2, BRCC3, BRINP3, BRK1, BRSK2, BTK, C1GALT1, C9orf72, CABYR, CACNA1F, CACNA1G, CACNA1H, CACNA1I, CAD, CALB1, CALCR, CAMK1D, CAMKK1, CAND1, CAPN9, CAPNS2, CAPZA1, CARD11, CARD8, CASC3, CASP8, CASR, CAV3, CBL, CBLN1, CCDC57, CCDC63, CCKBR, CCL13, CCL21, CCL24, CCL3, CCN2, CCNA1, CD14, CD274, CD36, CD4, CD47, CD55, CD74, CD81, CDC123, CDC25B, CDK1, CDK2, CDK5R1, CDK5RAP2, CEACAM1, CEACAM20, CELSR2, CEMIP, CENPC, CENPL, CEP68, CERK, CFLAR, CHCHD1, CHEK2, CHFR, CHI3L1, CHMP1B, CHMP2B, CHMP4A, CHMP4B, CHMP6, CHMP7, CHP1, CHRFAM7A, CHRNA5, CHRNA6, CHRNA9, CHUK, CINP, CISH, CKS1B, CLASP2, CLBA1, CLCA1, CLCN2, CLCNKA, CLDN17, CLEC4E, CLEC7A, CLIC5, CLN3, CLSPN, CLTC, CLU, CMA1, CMKLR1, CNBP, CNGA1, CNGA4, CNNM2, CNOT1, CNR1, CNST, CNTN1, CNTROB, COA8, COBL, COG3, COL11A1, COL1A1, COL3A1, COL6A1, COL6A5, COPS4, COPS9, COPZ1, CORO1A, CORO1B, COX4I1, CP, CPEB3, CPNE9, CREB1, CRK, CRYAB, CRYGC, CRYZL2P-SEC16B, CSF1, CSH2, CSK, CSNK1D, CSNK2A1, CSRP3, CTNNB1, CTTN, CUL2, CUL4A, CUL7, CUTC, CX3CR1, CXCL10, CXCL8, CXCR4, CYB561A3, CYB5D2, CYBA, CYFIP1, CYFIP2, CYLD, CYP11B2, CYP1A2, CYP1B1, CYP27B1, CYP2A6, CYP4A22, CYP4F12, CYTL1, DAB2IP, DACT1, DAXX, DCAF1, DCHS1, DCP2, DCPS, DCTN1, DDR1, DDX1, DDX11, DDX3Y, DDX42, DDX5, DENND10, DEUP1, DGAT2, DGKB, DHPS, DHX8, DHX9, DIPK1C, DLD, DLG1, DLG3, DLL1, DMAP1, DNAI4, DNAJB1, DNAJB14, DNAJC30, DNASE2, DNM2, DNM3, DNMBP, DOCK6, DPEP2, DPY19L1, DPY19L4, DRC3, DRD1, DRD3, DRGX, DSC2, DSCAM, DSE, DTNBP1, DTX3L, DUSP6, DVL1, DXO, E2F7, EAF2, ECM1, ECT2, EDN1, EDN2, EEF2, EFNA5, EFNB2, EFR3A, EHD3, EIF1, EIF2AK2, EIF5A2, ELAVL1, ELL2, ELOVL6, ELP5, ELSPBP1, EMB, EMC10, EMC9, EML4, ENOSF1, EPC1, EPHA2, EPHA8, EPHB1, EPHB2, EPO, EPS8L2, ERCC6L2, ERCC8, ERLEC1, ERP29, ESPL1, ESRRA, ESRRB, ETAA1, EXOSC3, EXOSC9, EXTL2, F2RL1, F2RL3, FAF2, FAM53A, FANCA, FASTK, FASTKD1, FBXL18, FBXL3, FBXO33, FCSK, FDPS, FDXR, FEM1C, FER, FGA, FGF1, FGF10, FGF12, FGF3, FGF6, FGFR2, FGFR3, FGR, FLCN, FLT3, FMNL1, FNBP1L, FNTA, FOLR1, FOLR3, FOXA2, FOXD1, FOXG1, FOXK1, FPR2, FSD1, FTL, FYTTD1, FZD1, FZD6, FZR1, G6PD, GABARAPL2, GABRR3, GADD45A, GAL, GAPDH, GAS2L3, GATA2, GATA3, GATA4, GATA5, GATA6, GATAD2A, GBA1, GBE1, GBF1, GBX2, GCGR, GDF15, GDPD5, GEMIN5, GFI1, GFUS, GGPS1, GH1, GHR, GHRL, GK5, GLI1, GLI2, GLMP, GLRA3, GLRX, GLUD1, GMPR, GNA11, GNA12, GNAI1, GNAI2, GNB1, GNB4, GOLGA4, GOT1, GPC3, GPLD1, GPR12, GPR18, GPR35, GPR68, GPX1, GPX2, GRB14, GREM1, GRIA2, GRIFIN, GRIK3, GRIN2A, GRIN3B, GRIPAP1, GRK1, GRK4, GRM1, GSK3B, GSKIP, GSN, GSTM2, GTF2H4, H1-3, H2AC12, H2AC19, H2AC8, H2BC1, H2BC10, H2BC21, H2BC7, H3C1, H3C10, H3C12, H3C3, H3C6, H4C11, H4C2, H4C5, HACD3, HAND2, HAS2, HAUS1, HAUS8, HBEGF, HCK, HCLS1, HDAC2, HDAC4, HDDC2, HDGF, HDGFL3, HERPUD1, HES6, HEXA, HEYL, HFE, HGFAC, HGSNAT, HHLA2, HIP1, HIPK1, HLA-C, HLA-DQA1, HLA-DQB2, HLA-DRB5, HMGB2, HMGCR, HMHB1, HNRNPA2B1, HOMER3, HOXA5, HOXD4, HPCA, HPR, HPX, HRAS, HS2ST1, HSP90AA1, HSPA5, HSPA6, HSPA8, HSPA9, HSPB1, HTR1B, HTR1D, HTR2A, HTR2B, HTR2C, HTR3A, HTR7, HTRA1, HVCN1, HYAL2, IARS1, ID4, IDI2, IDNK, IFNA2, IFNA8, IFNB1, IFNE, IFNG, IFNK, IFNL1, IFNL2, IFNLR1, IFT54, IGBP1, IGF1R, IGFBP2, IGFBP5, IKBKB, IKBKG, IL10, IL11, IL12RB1, IL17F, IL18RAP, IL1A, IL1B, IL22RA2, IL27RA, IL4, IL5, ILK, INCENP, INO80, INPP4B, INS, IRF2BPL, ITCH, ITGA2, ITGA3, ITGA8, ITGAX, ITGB1, ITGB2, ITGB3, ITGB3BP, ITPR1, ITPR3, ITSN2, IYD, IZUMO1R, JAM3, JPH3, JUP, KANK1, KANK2, KANSL1, KAT7, KATNA1, KCNA2, KCNA5, KCNA7, KCNAB1, KCNB1, KCNC4, KCNE1, KCNG2, KCNG3, KCNK12, KCNS1, KCNV2, KDR, KEL, KHDC3L, KIF13B, KIF21B, KIF22, KIF2A, KIF3B, KIF3C, KIT, KLF8, KLF9, KLHL20, KLHL22, KMO, KMT2D, KMT5B, KNTC1, KRT16, KRT74, KRT85, KRTAP10-4, KRTAP5-10, KXD1, LAMA2, LAMP1, LAMTOR1, LAX1, LBP, LCE1B, LCE2D, LCK, LEP, LGALS12, LGALS9B, LHX1, LIF, LIMS2, LIN28B, LMAN2, LMBRD1, LMNB1, LMOD3, LMTK2, LOC102724159, LPAR1, LPL, LRBA, LRP6, LRRC24, LRRC47, LRRK2, LSM4, LUC7L, LYN, MACROH2A1, MAG, MAGEC2, MANBA, MAP1S, MAP2K4, MAP2K5, MAP3K5, MAPK12, MAPK14, MAPK3, MAPK7, MAPK8, MAPK8IP2, MAPKAP1, MAPRE1, MAPT, MARK3, MARVELD3, MBD2, MBIP, MC1R, MCM3, MCOLN3, MCRS1, MDK, MED13, MED18, MEDAG, MEN1, METTL14, METTL2B, MFSD2A, MGAT1, MIB1, MIB2, MICAL1, MKS1, MMP1, MMP19, MMP9, MMRN1, MMS19, MPC1L, MPI, MPP7, MR1, MRPS14, MRTO4, MSX1, MT1F, MT3, MTMR4, MTOR, MUC1, MVB12B, MX2, MYB, MYH1, MYH7B, MYO1C, MYO1D, MYO3A, MZB1, NABP2, NAGPA, NANOG, NANOS1, NANOS2, NAP1L1, NARS2, NASP, NBN, NCAPD3, NCAPG2, NCKAP1L, NCOA6, NCR3LG1, NDEL1, NDFIP1, NDNF, NDST1, NDUFB8, NDUFS1, NDUFS2, NDUFS6, NECAB2, NEUROG1, NF1, NFATC2, NFKB1, NFKBIA, NGF, NHLH2, NHLRC1, NIBAN2, NKAP, NKIRAS2, NKX2-1, NKX2-5, NLGN1, NLRP1, NLRP3, NMB, NMI, NMUR1, NODAL, NOG, NOP14, NOTCH1, NOX5, NPPA, NPPB, NPPC, NPR2, NR4A3, NRBP2, NRG1, NRP1, NRXN1, NSUN5, NT5C3A, NUDT6, NUMA1, NUP107, NUP155, NUP37, NUS1, NXN, OARD1, OAS1, OAZ1, OCRL, ODAD3, OGDH, ONECUT1, OPN1MW2, OPN4, OPRK1, OR10G9, OR10J1, OR1N1, OR4L1, OR51F1, OR51T1, OR52B4, OR5D18, OR6C3, ORC1, OSTN, OTOP1, OXCT1, P2RX4, PABIR3, PABPN1, PACSIN2, PAFAH1B1, PAGR1, PAK1, PAPSS1, PARVA, PAX2, PAX6, PCCB, PCDHB5, PCID2, PCK1, PCK2, PCSK1N, PCSK5, PDE4D, PDGFD, PDHB, PDS5A, PDX1, PDXK, PELI1, PENK, PER1, PF4V1, PFAS, PGLYRP4, PGM2, PHEX, PHKG2, PI3, PIDD1, PIGB, PIGM, PIK3C2B, PIK3CD, PIK3CG, PIK3R2, PIK3R4, PIP4K2A, PIP5K1B, PJVK, PKD1L1, PKD2, PKDCC, PKIA, PLA2G10, PLA2G2A, PLA2G4A, PLA2G6, PLAU, PLAUR, PLCB1, PLCG1, PLK2, PLK5, PLN, PLOD3, PLP1, PLXNB1, PLXNB2, PMF1, PML, PNCK, PNPT1, POC1A, POGLUT1, POLA1, POLR2A, POLR2H, POLR3A, POMC, POT1, POU5F2, PPA1, PPA2, PPARG, PPFIA4, PPIB, PPIH, PPP2CA, PPP2R1A, PPP2R1B, PPP2R5A, PPP4R2, PRB1, PRDM1, PREP, PRKAA1, PRKAA2, PRKACA, PRKAR1B, PRKCB, PRKCD, PRKCI, PRKCQ, PRLR, PROM2, PRPH2, PRRX1, PRTN3, PSEN1, PSG7, PSMA7, PSMA8, PSMB9, PSMC5, PSMD10, PSMD6, PSMF1, PSMG1, PTBP3, PTCH1, PTEN, PTGER4, PTGS2, PTK2, PTPA, PTPN11, PTPN23, PTPRN, PTRH2, PTTG1IP, PUF60, PXDN, PXN, PYDC2, QKI, RAB11A, RAB1A, RAB1B, RAB34, RAB3A, RAB3GAP2, RAB3IP, RAB7A, RAB7B, RAB8B, RAD1, RAE1, RALGDS, RAN, RANBP2, RAPGEF1, RAPGEFL1, RARA, RBBP4, RBCK1, RBM14, RBM46, RBM4B, RBM8A, RBPJL, RC3H1, RDX, REG3G, RELN, REN, RENBP, REST, RET, RETN, RFTN1, RGPD2, RGS10, RGS4, RGS6, RHEB, RHOB, RICTOR, RIF1, RIMS1, RIOK3, RIPOR2, RIT1, RIT2, RMI2, RND3, RNF4, RNF6, ROCK1, ROCK2, ROMO1, ROPN1B, RPA1, RPA4, RPL14, RPL22L1, RPL37A, RPL39L, RPL5, RPLP2, RPS10, RPS21, RPS24, RPS27, RPS3, RPS6, RPS6KA2, RPS6KA3, RPS6KB1, RRM2B, RSPH6A, RSPO2, RTF1, RUVBL1, RXFP2, RYBP, S100A1, S100A10, S100A14, S1PR1, S1PR2, SARM1, SART3, SAXO1, SBF1, SCAMP4, SCD5, SCN1B, SCN3B, SCNN1D, SCP2, SCUBE3, SCYL2, SDCBP, SDCCAG8, SDHAF3, SDR42E1, SEC24C, SEC31B, SEL1L, SEMA6A, SEMA6D, SENP6, SERPINB3, SERPINB9, SERPINF1, SETDB2, SETX, SEZ6, SFPQ, SFRP2, SFRP5, SGCA, SGO2, SGSM1, SH2D1A, SH3D19, SH3GL1, SH3PXD2B, SHANK1, SHC2, SHMT2, SIAH3, SIDT2, SIRPA, SIRT2, SIRT4, SIRT6, SKP2, SLAMF8, SLC10A6, SLC10A7, SLC12A1, SLC1A1, SLC1A3, SLC22A13, SLC24A1, SLC25A12, SLC25A20, SLC25A6, SLC29A4, SLC30A8, SLC31A2, SLC34A2, SLC35B2, SLC35F6, SLC38A9, SLC39A14, SLC3A2, SLC4A11, SLC4A3, SLC4A9, SLC5A2, SLC6A20, SLC6A3, SLC6A5, SLC6A6, SLC6A9, SLC7A2, SLC7A3, SLC8A1, SLC8A3, SLC9C1, SLF1, SLIRP, SLIT2, SLITRK6, SLN, SLURP1, SLX1A, SMAD2, SMAD5, SMARCA4, SMC3, SMC5, SMCR8, SMURF1, SNAP23, SNAPIN, SNCA, SNRPD2, SNX10, SNX7, SOD3, SOX10, SOX4, SOX9, SP3, SP7, SPARCL1, SPDYC, SPEF1, SPG7, SPI1, SPIDR, SPINK13, SPTBN1, SPTBN4, SRC, SREBF1, SREBF2, SRGAP1, SRGAP2, SRPK1, SRPX, SRSF1, SRSF3, SSR4, ST14, STAC3, STAP1, STAR, STAT3, STAU2, STEAP4, STING1, STIP1, STK11, STK3, STMN4, STT3A, STX3, STX4, STXBP3, STXBP6, SUN1, SUV39H2, SYCP3, SYK, SYNE2, SYNRG, SYS1, SYT11, SYT7, TAAR6, TACR2, TAF13, TAF5, TANC1, TAOK2, TAP2, TARBP2, TARDBP, TAS2R41, TBC1D12, TBC1D2B, TBL1XR1, TBX1, TBX5, TBXAS1, TCF21, TCF25, TDRD5, TECTA, TECTB, TEKT4, TESC, TET1, TEX12, TF, TFPI, TGFA, TGFB1, TGFB3, TGFBR1, THAP4, THBS1, THBS4, THEM5, THOC7, THRA, THY1, TICAM1, TIMELESS, TIMM22, TIMM8A, TIMP1, TIPE2, TIRAP, TKFC, TLCD2, TLR1, TLR3, TLR4, TLR7, TMC1, TMEM178A, TMEM235, TMEM59, TMEM67, TMEM9, TMEM98, TMSB4X, TNF, TNFAIP6, TNFRSF14, TNNC1, TOP2A, TOR1B, TP53, TPI1, TPRA1, TPX2, TRAF2, TRAF4, TRAF5, TRAPPC2, TRDMT1, TREM2, TRIB2, TRIM11, TRIM14, TRIM21, TRIM27, TRIM33, TRIM40, TRIM43, TRIM75, TRIP10, TRPC7, TRPM4, TRPM6, TRPV4, TRPV5, TRPV6, TTC8, TTLL3, TTLL5, TUBB8, TUBGCP4, TXK, TXNDC5, TYK2, UBA5, UBA52, UBR2, UBR5, UCP3, UFC1, UGT1A8, ULK1, ULK2, UPP1, UQCRFS1, USP11, USP33, USP36, USP5, USP50, USP7, UTP20, UTS2B, VAMP2, VDR, VEGFA, VEGFB, VIL1, VIP, VIPR2, VLDLR, VPS13B, VPS26B, VPS33B, VPS35, VPS36, VPS37A, VPS39, VPS50, VSNL1, VTN, VWA2, WDR35, WDR48, WDR76, WDTC1, WFDC10A, WHRN, WNK1, WNK3, WNK4, WNT3, WNT3A, WNT5A, WSB2, XBP1, XIAP, XK, XKR7, XRCC1, XRCC2, XRN1, YES1, YKT6, YTHDF2, YY1, ZBTB1, ZBTB16, ZDHHC17, ZFPM1, ZNF219, ZNF304, ZNF440, ZNF580, ZNF639, ZNF653, ZPBP2, ZSWIM8, ZWINT
